Gene lists read by software from the paper's tables and supplementary files (Rummagene). Names were converted to human gene symbols, whatever the organism studied; row order is not kept.

Genes (47): MIF ANXA2 GYS1 PFKP PDK1 LDHA BCL2 ANKZF1 ERRFI1 NDRG1 ALDOC MXI1 PPFIA4 P4HA2 CXCR4 NAGK VEGFA PGM1 MT2A AK4 HK2 ENO1 VLDLR P4HA1 ZNF292 BNIP3L SLC6A6 PDK3 KLF7 AMPD3 PIM1 CCNG2 DTNA DDIT4 ADM STC2 B3GALT6 BHLHE40 RORA CITED2 STC1 PGK1 GBE1 NFIL3 PFKFB3 WSB1 SLC37A4
Column: koni-09-01-1750750-s001.docx-0-MCF-7_Chronic_v_s_Normoxia_Hallmark_hypoxia_genes_3
Caption: Supplemental Material

Genes (66): GBE1 RBPJ ENO1 P4HA2 TES ANKZF1 DDIT3 PGK1 PAM SDC2 ADM P4HA1 HK2 TGFBI FAM162A BNIP3L LXN GYS1 VLDLR KDM3A TPD52 LDHA CITED2 PPP1R3C AK4 NFIL3 ALDOC GPI STC1 SLC2A1 MXI1 EGFR DDIT4 DTNA BCL2 PFKFB3 GPC4 KDELR3 CCNG2 RORA B3GALT6 RRAGD PDK3 PPFIA4 KLF7 GAA BHLHE40 VEGFA TPI1 ERRFI1 NR3C1 WSB1 NDRG1 SCARB1 ETS1 STC2 SLC6A6 AMPD3 CDKN1B PFKP PDK1 CCN5 ANXA2 PGM1 CXCR4 MIF
Column: koni-09-01-1750750-s001.docx-1-MCF-7_Intermittent_v_s_Normoxia_Hallmark_hypoxia_genes_3
Caption: Supplemental Material

Genes (60): AKAP12 SLC2A1 MXI1 HSPA5 PLAUR NDRG1 SLC2A3 KLF6 HOXB9 IGFBP1 CCNG2 PLIN2 PRDX5 BHLHE40 ADORA2B BNIP3L CCN1 DUSP1 EFNA3 PNRC1 TPBG VEGFA TMEM45A FOS TNFAIP3 ETS1 CDKN1B IER3 PGK1 TIPARP SIAH2 TPI1 PIM1 HK2 PPP1R15A P4HA2 PFKFB3 IDS JUN ENO2 DDIT4 ALDOC IRS2 CITED2 GPI STC1 CDKN1A SERPINE1 ZFP36 ALDOA NFIL3 MIF ADM SDC4 CA12 LOX IGFBP3 KLF7 PPARGC1A SLC6A6
Column: koni-09-01-1750750-s001.docx-2-MDA-MB-231_Chronic_v_s_Normoxia_Hallmark_hypoxia_genes_3
Caption: Supplemental Material

Genes (69): PPP1R15A TMEM45A SIAH2 IER3 HSPA5 CDKN1A PLAUR PFKFB3 VEGFA PRDX5 ZFP36 NFIL3 FOXO3 SLC2A3 GPI LOX NDRG1 PIM1 ADM ADORA2B PLIN2 MIF PPARGC1A FOS SLC6A6 IGFBP1 MXI1 GYS1 ALDOA KLF7 FOSL2 P4HA2 IGFBP3 DUSP1 IRS2 CITED2 ANGPTL4 CDKN1B HOXB9 BNIP3L MYH9 KLF6 CCNG2 EFNA3 EFNA1 PGK1 GLRX AKAP12 CCN1 ENO2 WSB1 HK2 PNRC1 SDC4 STC1 BHLHE40 JUN TPI1 ALDOC PLAC8 DDIT4 CA12 SERPINE1 IDS TNFAIP3 SAP30 SLC2A1 ETS1 TPBG
Column: koni-09-01-1750750-s001.docx-3-MDA-MB-231_Intermittent_v_s_Normoxia_Hallmark_hypoxia_genes_3
Caption: Supplemental Material

Genes (18): POLR2G POLE4 POLR2K DGCR8 POLR3GL TARBP2 PCNA APRT AAAS FEN1 DDB2 POLR2H POLR1C PNP TAF10 POLH CMPK2 ADRM1
Column: koni-09-01-1750750-s001.docx-4-MCF-7_Chronic_v_s_Normoxia_Hallmark_DNA_repair_genes_3
Caption: Supplemental Material

Genes (26): ADRM1 ELOA ERCC5 POLR2H POLH GTF2H5 ARL6IP1 AAAS POLB TSG101 RNMT SURF1 POLR1C CETN2 AK3 ERCC8 CMPK2 RFC4 ADA SNAPC4 TAF1C DDB2 RRM2B TAF12 REV3L NME4
Column: koni-09-01-1750750-s001.docx-5-MCF-7_Intermittent_v_s_Normoxia_Hallmark_DNA_repair_genes_3
Caption: Supplemental Material

Genes (32): PNP DGUOK GTF2B EIF1B DGCR8 POLR1H ELL DAD1 VPS28 POLR2C POLR2J POLR2K POLD4 POLR2H RBX1 FEN1 CANT1 XPC RNMT NT5C PCNA TK2 RFC3 POLR2A ZWINT PDE4B TAF13 RAD52 ERCC1 GSDME PRIM1 DUT
Column: koni-09-01-1750750-s001.docx-6-MDA-MB-231_Chronic_v_s_Normoxia_Hallmark_DNA_repair_genes_3
Caption: Supplemental Material

Genes (21): POLR3GL FEN1 POLR2H EDF1 VPS28 POLR1C ELL DGCR8 POLR2A PCNA TAF12 POLD4 DAD1 POLR1H RFC3 DDB2 POLR2K POM121 RFC4 POLE4 NPR2
Column: koni-09-01-1750750-s001.docx-7-MDA-MB-231_Intermittent_v_s_Normoxia_Hallmark_DNA_repair_genes_3
Caption: Supplemental Material

Genes (9): JUNB FTL NDUFS2 NDUFB4 GSR GLRX SOD2 TXNRD2 GPX3
Column: koni-09-01-1750750-s001.docx-12-KEGG_Reactive_Oxygen_Species_pathway_in_MDA-MB-231_intermittent_hypoxia_9_genes_3
Caption: Supplemental Material

Genes (38): CDK7 RAD54B RPA2 ERCC8 TDP1 DDB1 WRN PRKDC FANCB RBBP8 DCLRE1C FANCM BRCA1 BRCA2 ATM CHAF1A CDK12 MSH3 REV3L MPG ERCC6 ATR BLM XRCC1 EXO1 NEIL2 REV1 RFC3 FAAP20 CENPE XRCC4 FANCI MSH2 ZW10 ERCC4 MSH4 RAD18 KNTC1
Column: koni-09-01-1750750-s001.docx-13-Hugo__Symbol
Caption: Supplemental Material

Paper: PMC7185205
